Paper: PMC11978584
Source: Rummagene, which extracts columns of genes from supplementary tables. Genes are given as human symbols even where the study used another organism, and not in the table's order.

Column: 11357_2024_Article_1413.nxml-Table_3-Protein; 11357_2024_1413_MOESM5_ESM.xlsx-CONSISTENT_MEDIATION-PROTEIN
Genes (11): FURIN, NEFL, PILRB, DCBLD2, BRK1, KYNU, GFAP, NCS1, PVR, LDLR, TNC

Column: 11357_2024_1413_MOESM2_ESM.pdf-1-PILRB
Genes (8): GFAP, DCBLD2, LDLR, NEFL, BRK1, KYNU, NCS1, FURIN

Column: 11357_2024_1413_MOESM2_ESM.pdf-2-Unnamed_0
Genes (6): PVR, LDLR, NCS1, NEFL, PILRB, TNC

Column: 11357_2024_1413_MOESM2_ESM.pdf-3-Unnamed_0
Genes (5): KYNU, DCBLD2, FURIN, BRK1, GFAP

Column: 11357_2024_1413_MOESM5_ESM.xlsx-NO_MEDIATION-PROTEIN
Genes (37): DCTN2, LTBP3, HMOX2, ADH4, CES1, CLEC11A, NAAA, IFNGR2, ALDH3A1, FCRL3, AGRP, NOMO1, CTSF, GUSB, GSTA1, PRCP, ISM1, IL32, PLA2G7, HSD11B1, INHBC, LEP, GSTA3, TNFSF10, CD99L2, SULT2A1, GLB1, HAO1, AGR3, CDHR2, ANGPTL3, ITGA5, CREG1, ARSA, VWA1, FCRL5, KITLG

Column: 11357_2024_1413_MOESM5_ESM.xlsx-INCONSISTENT_MEDIATION-PROTEIN
Genes (30): NCAN, IL18R1, KRT18, CTSO, PLA2G15, CD300E, CTSZ, TREM2, CPM, CD74, HNMT, DPP7, ACY1, TFPI, MZB1, CALCA, PLA2G10, APOM, LILRA5, CDCP1, THBS2, NTRK3, CLEC4A, SMPD1, FGFBP1, SIGLEC1, TPP1, CD34, CCL3, IL1RN

Column: 11357_2024_1413_MOESM12_ESM.xlsx-NO_MEDIATION_AD-PROTEIN
Genes (68): CCL3, LTBP3, GLB1, ENPP7, AGR3, NTRK3, CTSO, VWA1, CD34, KYNU, IGSF3, KRT18, KITLG, CD300E, FCRL5, PVR, CTSF, THBS2, HSD11B1, CD99L2, INHBC, SIGLEC1, TNFSF10, IL1RN, PLA2G7, LEP, CDCP1, TREM2, DPP7, FURIN, PLA2G15, NAAA, GUSB, ADH4, CLEC4A, CD74, GET3, ACY1, RP2, SMPD1, GSTA3, IL32, LDLR, LILRA5, HNMT, CREG1, FCRL3, PLA2G10, CDHR2, NOMO1, HAO1, CPM, PRCP, HMOX2, IL18R1, PDGFC, CES1, TPP1, DCTN2, CLEC11A, MZB1, NCAN, IFNGR2, GSTA1, ITGA5, AGRP, CTSZ, ISM1

Column: 11357_2024_1413_MOESM12_ESM.xlsx-CONSISTENT_MEDIATION_AD-PROTEIN
Genes (7): BRK1, TNC, GFAP, NEFL, DCBLD2, PILRB, NCS1

Column: 11357_2024_1413_MOESM12_ESM.xlsx-CONSISTENT_MEDIATION_NEWPRS_AD-PROTEIN
Genes (6): GFAP, KITLG, IL32, BRK1, NEFL, PDGFC
